Paper: PMC10267139
Gene lists read by software from the paper's tables and supplementary files (Rummagene). Names were converted to human gene symbols, whatever the organism studied; row order is not kept.

Column: 42003_2023_5025_MOESM5_ESM.xlsx-bm_cb_motif_enrichments-Gene_symbol
Caption: Based on clustering observed in the PCA analysis, three maturational groups were defined, populations **1**  Supplementary Data 1
Genes (157): ZBTB6 KLF7 HOMEZ YY1 ZBTB7A TTF1 NFE2 HMGA1 ETV1 MITF ETS2 HENMT1 ATF2 SP4 SLC6A2 E2F2 FOSL2 ZNF513 XBP1 AHR IRF6 RUNX2 EGR4 SP3 HEY2 NFIB E2F7 HIC1 ETS1 NFATC3 KLF11 SATB1 MAZ NFYB IRF5 NFIX MESP1 GATA5 ATF7 ERF ELF3 HOXB7 REL ETV5 KLF4 BACH1 MECOM JDP2 SPI1 CREM ZBED6 FOS SOX11 E2F6 JUND RFX5 WT1 IRF3 PURA ETV6 BMAL1 NFYC ZSCAN4 RARG EGR2 EGR3 IRF2 GATA2 KLF13 ELF1 RUNX1 E2F4 ZFX ETV4 GFI1 ATF4 GMEB1 NR2C2 PATZ1 JUNB PLAGL1 KLF6 BBX ELK3 ZNF35 ELF2 ATF6 CTCF HEY1 ZBTB49 EGR1 KLF12 ZNF219 PLAG1 TBP FOSL1 SP1 HINFP ELF4 YBX1 SMAD1 MYC E2F8 IRF8 NFYA ZBTB33 KLF5 KLF15 ZSCAN16 ETV3 ELK1 ERG ATM ZBTB14 TCF12 NFE2L2 ZNF524 JUN CNOT3 HIF1A KLF16 ZNF217 GATA3 STAT5A SMAD4 NKX3-1 NFATC1 HSF5 E2F3 NFIA BACH2 MYOG TRIM28 FLI1 E4F1 SPIB ELK4 GATA1 ZNF8 HES1 MECP2 SP2 NRF1 DEAF1 TAL1 EBF1 ZEB1 ZBED1 CREB3 CEBPA TCFL5 POLR3A BDP1 E2F1 ZNF282 GABPA FOXO4

Column: 42003_2023_5025_MOESM5_ESM.xlsx-bm_cb_motif_enrichments-ensembl_ID
Caption: Based on clustering observed in the PCA analysis, three maturational groups were defined, populations **1**  Supplementary Data 1
Genes (155): SP2 ZBTB33 RARG KLF12 POLR3A FOXO4 ZSCAN16 TRIM28 NFYB ELF2 IRF6 JUND HEY1 MYC JUN ZNF282 SOX11 FLI1 ATF2 RUNX2 HIC1 ERG MECP2 NFIX WT1 TBP KLF15 BACH1 CTCF ZNF217 HINFP AHR KLF11 CREB3 EGR1 GATA1 PLAGL1 REL HEY2 E2F2 JDP2 ZEB1 BDP1 ZNF524 ZNF513 EGR2 NFATC3 HIF1A SLC6A2 ELK1 KLF7 FOSL2 ATF6 ZBTB7A KLF5 E2F6 BMAL1 PURA MITF IRF3 SMAD4 NFE2 DEAF1 NFYA RUNX1 E2F3 IRF5 ETV6 SMAD1 E2F7 GATA5 ETS2 ATM E2F8 ETV1 GATA2 RFX5 NKX3-1 NRF1 YY1 SP1 XBP1 ZBTB14 FOSL1 GMEB1 NFYC SP4 ATF4 TCFL5 NFATC1 ZFX ELK3 TCF12 JUNB ZBED6 MESP1 PATZ1 ZBED1 KLF13 HSF5 ETV3 STAT5A SPIB NFIA NFIB ZNF35 EGR3 IRF8 GFI1 NR2C2 EGR4 YBX1 BACH2 KLF16 E4F1 MYOG KLF6 ELK4 ATF7 PLAG1 HES1 MECOM HOXB7 ZNF219 IRF2 E2F1 CEBPA SPI1 ETS1 SP3 CNOT3 ELF4 TAL1 BBX TTF1 EBF1 CREM GABPA KLF4 ELF1 ZBTB6 ZBTB49 GATA3 ERF MAZ ZSCAN4 SATB1 NFE2L2 ETV5 ETV4 FOS HMGA1 HENMT1 E2F4 ELF3
